Paper: PMC11089003 (part 1 of 10)
Source: Rummagene, which extracts columns of genes from supplementary tables. Genes are given as human symbols even where the study used another organism, and not in the table's order.

Column: 41593_2024_1600_MOESM3_ESM.xlsx-all-gene
Genes (2424): PTPRC GGNBP2 TNF SERPINB6 MRPS5 HLA-A MLEC SH3BP2 ME2 MYOF SIVA1 CCL3L1 RNF144B BTG1 DNAJB14 FAM110B TBCA NAV2 HNRNPA3 WDR43 CD163 NR4A1 TRIM21 DENND11 IPCEF1 SMC1A ASH1L OTUD1 IRF2 KDM5A SCIN EDF1 PEA15 GPN3 RHOQ DNAJC3 PRMT2 CAPZB PHF20 ZFP36 TSC22D2 TMEM14C HCK AKR1B1 SRFBP1 HOMER3 PUM3 ST13 TMPO NDUFS5 EIF5 ADK FTH1 OLFML3 ADAM10 RNF130 TMEM87A SRC CD44 JAK2 DEPTOR RPL18A CANX GSTM2 NUP214 RPS29 FNIP2 FOS CPVL LAP3 PCLO ADPRS S100Z HSP90AB1 SERPINF1 TPT1 PGLS RPS10 POLR2J BCLAF1 KCNMA1 ARL6IP4 EIF2S1 TRIB1 MRPL14 RPS24 STING1 STAG2 SMCO4 LY86 RGS1 SON RPSA BHLHE41 IFIT1 HERC6 PEBP1 LILRB1 MFSD1 MED13L GALNT1 DPP7 PTAFR MS4A4A FZD2 RGS19 HMGB1 LRPAP1 TRIM13 RB1 PSME1 TWSG1 MIA3 NEDD8 CSF1R EIF3G SPCS3 EIF5B TMEM219 LDHA ALPK1 CCL1 CSNK1D SREK1 IL1B GIMAP8 RPS27A SH3BGRL SUMO2 GNA15 TIFA LAMP2 DMTF1 LYZ RPS2 GRK2 CD40 ADGRE2 SCAMP4 MX1 ATP2B1 CITED4 LRG1 LIMK2 RTTN FOSB ACIN1 HLA-E ARHGAP22 PTPN18 CCDC85B ROCK2 DDX46 KANSL1 TMX3 PDXK CEPT1 TMEM33 KIDINS220 HERC4 HEXA EZR MT2A PHKB LSP1 RPL5 RPS11 CECR2 TLN2 P2RX7 PCMTD1 RNPC3 TRAFD1 LACTB PHPT1 RAP2B CLEC7A ARLN ATP10A CDC42SE1 IL18R1 NT5C FKBP8 CAMK2D NAV3 PPP4R3A CCT3 ATP6V1F LILRA2 SALL1 GPR65 LAMTOR5 ICAM1 ITM2C ARGLU1 SQOR CHD1 NDFIP1 HIGD2A CD86 CD83 POGZ ARPC3 SGK1 SNRPB PPIF IL13RA1 COX16 GLIPR1 ABCF1 IFT74 ENO1 NRARP SNRPD1 TNIP3 CD274 CCND1 CHI3L2 RABGAP1L TMBIM4 CCNI TAP1 SLC38A2 NDE1 CLSTN1 TMEM165 APOC2 PLTP HSPA6 ELF1 SLC25A5 H2BC21 RPS18 NFAT5 ARHGDIA ANAPC11 RPL6 WDR74 STX11 DOCK10 MARK3 IFIT2 COXFA4L3 CCL4 TRIP12 TXNIP LAMTOR1 RTP4 TRIM38 ADORA3 NRP2 CD300A SLC1A5 ABCA1 SRPRA RGS12 RBM3 SUSD6 UQCR10 FKBP5 RPS16 BROX PHIP RPL39 SETX TLE5 HIVEP2 SRP14 H2AC18 SEC61A1 DERL1 ATP5MK SSH2 NMRK1 TMED9 ZNF141 DNAJB4 EEF2 ALDH9A1 FAAP20 STX7 TMEM109 ETS2 APOL1 GIMAP7 MAFB SMG1 PPIA GRAMD1A DENND4C MTURN B4GALT5 MYO1E ATP5MJ TM2D2 TIMP2 KTN1 PARP14 CYLD JOSD1 APLP2 EGFL7 EIF3J UQCRQ POLR2J3 SCP2 LPIN2 HMGN1 ISG20 LMO4 VAMP2 SMCHD1 EMP3 LYVE1 RTRAF UBC SLC11A2 RAB6A APOC1 ATG7 IL6 SMAP2 RPS28 MPEG1 CNP RPL13A GNL3 DNAJC4 MTF2 COX17 RNASE1 ARHGEF40 ZFAND5 TNFSF10 KLHL24 QKI SPRY1 CTTNBP2 HPS3 CIITA CTSZ NSRP1 GPR132 SCARF1 IL3RA DENND2D GIMAP4 SRI NSL1 RPL18 NCKAP1L AKAP17A POU2F2 BCL2A1 USP33 ARHGAP12 YME1L1 SEC61B TEX264 GLS RPL32 FTL INTS6 CALM2 ST3GAL6 IGBP1 HSD17B12 ARHGAP25 NDUFA2 BAZ1B EID1 HTRA1 LST1 ALAS1 COX8A NPC1 MX2 HERC5 POGLUT3 IRF9 PFN1 ACSL3 SNX18 EWSR1 ACSL1 TREX1 SMARCA5 CTSD TLN1 EEF1D ZNF148 SUPT4H1 LPAR5 TMEM176A IVNS1ABP NOP10 WDR83OS TGFB1 STOM BRI3 CALU CIMAP1B TLR1 RPL29 YJU2B VPS28 MT-ND1 NDUFA13 SERPINB1 APOBEC3G CSF3R PNISR PPP2R2A CSF2RB ETFB HLA-B NAA38 MSRB2 DDX3Y RPL38 PTTG1IP PRPF40A CREG1 RASAL3 GPR34 UBE2L6 FGF20 BID RPS26 CTTNBP2NL TMEM273 SLC2A5 MLXIPL ATP8B4 SHISA5 ANKRD22 TUBB POMP SAMD4A LPCAT2 ZNHIT6 HEXB PIM3 OCIAD1 FEZ2 PARP12 ANXA5 PIK3R1 ABCE1 MYO1G ATF7IP FGD2 IKBKB FGD4 MERTK CD81 OGFRL1 DIPK2A ITGB1 TOR1AIP1 RSRP1 ZNFX1 POLR2L LAG3 APP ARRDC3 ZNF708 RASGEF1B CXCL1 ATP5MF RAB8A NASP ZFTRAF1 TM9SF3 DEGS1 SSBP2 CTSC CSF2RA NFKBID PTPN1 STAG1 GON4L IL21R RGS2 C6orf62 SYNRG CSRNP1 MT-CYB CARD9 CD7 PARP9 TACC1 ZC3H11A DIP2A FCGR1A G3BP1 FUT4 LILRB2 ABCC4 STIP1 TAL1 RPL37A GMPR HSPE1 TNFRSF21 NAGLU SRSF1 GAS6 OSTF1 HNRNPAB OSTM1 ADGRE1 ARID5A LCP1 SP110 LACC1 TOMM7 TMEM144 ITPRIPL2 EHD4 WAC TIPE2 C1orf56 TMEM259 CH25H RPL41 TAPBP TNRC6B MEF2C FOLR2 RPL13 HSPD1 RPL37 SYTL3 WASHC4 REEP5 TMED7 GSTM3 LGALS3 NACA TMEM256 SIPA1 SETD5 IDH1 FCER1A DYNLL1 LHFPL2 CHCHD10 RALGAPA2 HMGN2 HSPA1B TMEM70 NUP62 RPL27 GLDN FLI1 LGALS9 ATP5F1E SNX11 TPM1 ESF1 TAX1BP1 KRT10 NUPR1 ZNRF2 GOLGB1 PPM1K JMJD1C RPL19 ATP5ME RASGEF1C IER5L SLC25A3 BRK1 AAK1 SLC7A8 MAP3K8 SH3KBP1 TMEM179B RPS15A SRGN HCLS1 TIGD4 IRAK2 PTCRA NDUFB5 CHCHD7 IKZF1 RTCB NCKAP5 PYURF AIF1 YBX3 METRNL CUL1 SAT1 TCF12 GPATCH4 PKN2 RAMP1 HBEGF TBC1D22A TNFRSF4 CCRL2 BCL6 GCA FAM53C RPLP1 CD180 PSMB8 LONP2 IL4I1 CXCL8 SIPA1L2 FCER1G IFI16 HACD4 P4HA1 IFI27 ARHGAP21 TUT7 KIN IL15RA STAT2 RUNX1 S100A9 S100A13 AFF1 HIF1A GNG5 KDELR2 TRIM44 PABPC1 HM13 PEAK1 USP53 RESF1 TANK RABGGTB FCGR3A GNPDA1 SELENOK FBXL5 NSA2 RPL35 RSAD2 ST8SIA4 TXNRD1 SYPL1 TRAPPC1 RHOA MCF2L2 PLIN2 PLXDC2 ACAP2 VMP1 RPL26 COX7C GNPTAB EPB41L2 SMDT1 PURB SEC11A ZFYVE16 BLOC1S2 UBE2J1 HLA-DQA2 PLEK SNX3 PARP1 SPATS2L NIFK FUS COLGALT1 PPP6R2 PCGF5 DHRS7 VOPP1 RPS3A NFE2L3 UBAC2 MYL12B SERP1 TUBB4B IKBKE YIPF4 C12orf75 PREX1 CITED2 KHDRBS3 SERPING1 PSMA7 TAF10 SNRPF BTG2 UQCRH SIRPA VDAC1 NDUFS7 GIT2 ZC3HAV1 ALCAM PTPRJ C1QB FOXN3 PHF11 NEK6 RPS6 SLC4A7 MZT2B P4HB GLA SAMHD1 EIF3L COX5B CST3 NDRG2 MPHOSPH10 ATF5 HIVEP1 COX7A2 TAGAP FMNL3 ACY3 NBL1 HMOX1 SRGAP1 MGAT1 RPL22 ITM2B ANKLE2 UNC50 SCO2 ERCC1 NAIP PCDH12 TTC17 TUBA1B THUMPD1 HCST VASP ARHGAP30 PLEKHF2 ERH ZNF207 RPS14 HNRNPA1 PDK4 RPS6KA3 SHPRH XBP1 PICALM NAGA TMCO1 NDUFC2 PJA2 RPL4 ZBTB1 PDCD4 PPIG IRF1 RAC1 CREB3L2 DUSP23 CREM NDUFB1 CMTM6 WIPF3 IL32 PMP22 P2RY13 DNM1L NFKBIZ RNF166 NCOA3 FAM13A SUMO3 MTHFS MPP1 TPD52 ZFC3H1 NECTIN2 RCSD1 CCDC47 SRRM2 IRF2BP2 SLC16A3 IFIT5 MATR3 SEC63 NSD3 HMGA1 HLA-DQA1 COMMD3 P2RY12 TESC PABPN1 SORL1 SDSL POLD4 ITGAM SH3RF3 CLK4 G0S2 EIF4G3 FGL1 A2M H4C3 DNAJC15 GATM SELENOW RGL2 ACP2 H3-3B CHIT1 PLAGL2 SENP6 DNAJC7 SMURF2 VIM ERICH1 NOP56 BTAF1 SAFB2 ATP13A1 XRCC5 FFAR4 DUSP6 RPL22L1 CELF1 VEGFB USP2 MICOS10 SETD2 VPS13C XPO1 S100A11 ZNF267 SNX29 HSPA13 PTGER4 BLNK ZSWIM6 BRD2 SCAF11 RTN4 EIF4G1 BACH1 LMAN1 NFE2L2 ARMCX3 TMED10 SLC2A3 CLIC4 ARFGAP3 HNRNPA2B1 DBI HNRNPA0 BASP1 FKBP15 TOMM40 SRSF7 HVCN1 PML RPLP0 GPBP1 TXN CREBRF FAM111A BATF3 LEPROTL1 LRRC25 TIMP1 CCL4L2 SVBP NCK2 RASSF8 GBP1 ABHD12 SLC15A3 PRELID1 MT-CO2 CTSA TRIM14 NFKB1 GSTP1 MRPL41 TMEM176B SNCA IER5 CCL3 TRIM22 GTF2B RAB32 ZMYND11 NDUFB7 EIF4A1 MCOLN1 ERV3-1 RHBDF2 ABI3 KRCC1 JAK1 TENT5A ADAM17 RPL8 SH3BGRL3 GTF3A MPC2 ADGRG1 FAM133B ASAH1 ADAM28 ARL8B TNFSF15 ARHGAP20 USP15 SPATA6 PMAIP1 TMX1 RAB13 FMNL2 ABCG2 CENPC GABARAPL2 LBR IL1A RPL11 NDUFB4 AP1B1 TGOLN2 DDOST ATP1B1 IFITM1 SERPINA1 MAGT1 GALNT10 BOD1L1 PLAAT3 DERL2 TREM2 HINT1 PPIB MMP24OS KLF6 CISD3 ARHGAP35 DDX24 ZNF292 RSBN1L DUSP1 ELMO1 ACSM5 TMEM131L CHMP1B ENPP2 SESN3 CD68 COX6B1 RPS4Y1 ADAP2 LIMD2 COX7A2L RPL27A RAB8B PA2G4 DAGLB IVD CTSB RANBP2 HSP90AA1 GNAQ H1-10 STK17A TAOK1 FSCN1 H4C5 GLUL HSPH1 ABHD3 SNX6 CD9 KCTD7 CASP1 CMTR2 CCNH ARHGDIB NFKBIA MAP4K4 MT-ND5 MAGED2 DAB2 RHOG NT5C3A ROMO1 ZRANB2 ARL4A SRSF6 ARID4A ARID5B LEPROT APPL2 ERP44 HLA-DOA SERF2 OSTC RRBP1 HLA-C SLC39A10 PALD1 FPR1 LDHB MBD4 ATF6 RND3 CASP4 RPL31 UXT HESX1 SUB1 ACTR2 WSB1 CLK1 ITGB2 ITGAV SDF2L1 PIK3AP1 IQGAP1 NCOA4 HLA-DPB1 HELZ2 TMA7 TNRC18 CD74 MCL1 RSRC2 MIF RGL1 YPEL2 LITAF CCL5 VSIG4 DAZAP2 MORF4L2 ATF7IP2 ARL6IP5 IFI27L2 TAF1D PSTPIP2 GPR180 MFSD2A RPL7A RHOH PNPT1 ZNF655 TMEM156 EIF3E CD164 ISG15 PSIP1 CYRIB POLK CHSY1 CD33 PTGS2 ZNF24 BAG1 BCAP31 KMT2A MRC1 CD14 RBM8A SRSF3 PRPF38B LAT2 IL10RA RCN1 TKT UBB PTGS1 EDN1 BDP1 CCT2 PLAAT4 DDIT4 WASF2 SDCBP TMEM160 GIMAP2 TPP1 HHEX GSDME GAB3 UBE2G2 RPL23 SARAF ELL2 GGTA1 KIF5B IGSF21 NUMB ZNF721 RBM26 S100A4 TMEM258 SLC39A7 ENC1 DIAPH2 SP100 TSPAN3 PRDM2 MCTP1 KANK2 MGLL CCDC88B SDCCAG8 FUOM SP140L HNRNPU RGS16 ELOVL5 CHORDC1 PLAU AOAH IFIT3 ANKRD44 PPM1G EPRS1 CCDC50 DNAJB11 COX14 PRMT1 DDX17 TMEM50B PSEN1 H2AC6 YWHAG GPATCH2L PPP1R14B RPS3 ITGA9 TAF7 YBX1 OSBPL11 LRRC8C ZFP36L1 GAL3ST4 PAK2 UBA7 SFT2D2 RABAC1 JKAMP TRA2B COX4I1 RPL14 ATP6V0A1 EMC7 RBBP6 WLS SLC15A2 TBC1D12 HNRNPH1 IL16 GOLGA8A CRYBB1 PPP1R12A PTP4A1 UTP6 LYSET CMPK2 ALOX5AP SSR4 PIM1 IL4R SERBP1 FMNL1 FGL2 LYN EVI2B SWAP70 NDUFB3 FBRS PILRA CCNL2 STAT1 SPCS2 RNF216 FFAR2 RPS12 RPS23 PHC3 ANKFY1 SYT17 ATP5PD RELT LUZP1 GOSR1 AXL NDUFB11 RASGRP3 BAZ2B ESCO1 PLD3 RPL36 FLOT1 C5orf15 ADCY7 BRCA2 PRDX4 DISP1 TBXAS1 LDLRAD4 REX1BD C6orf89 SH2B3 PDE4B NAPA NCF1 B3GNT5 SIGLEC1 GPATCH8 PHB1 IGF1 TMEM52B RSF1 AHCYL1 CD4 CHD2 ZKSCAN1 FYB1 RPS20 LIMS1 SNRPD2 PAFAH1B1 USP25 PRRC2C DHX58 DUSP2 ATP5MG ISCU PTPN2 DYNLRB1 KMT2C EIF4A2 RIN2 TNIP1 TPR IFNGR2 COPA HLA-DRB1 REEP4 CEBPB OST4 RPL34 PRKCA CAP1 IGSF6 RAB5A DENND3 CD58 CNOT2 SLC25A37 DGKZ SERINC1 ABCC5 CRIM1 PDIA3 NAA20 GTF3C6 MSN NAP1L1 SPNS3 GRB2 CALHM6 ASAP1 GPX4 ZNF430 MSR1 NCK1 BLZF1 CTSH PSMB9 IDO1 DRAP1 FNBP4 PPP3CA ATP1B3 MCRIP2 THOC1 TM6SF1 ARF4 SYNCRIP QPRT MS4A6A PRDX5 ARHGAP4 EIF2AK2 DIP2B KPNA4 RPL15 DHRS3 ZNG1E GOLIM4 AHSA1 OASL CCL2 PDIA4 MANF MAP1LC3A SPIDR XRN2 CKLF ATP5PO CEBPA CYBB MT-ND2 C1QA H1-0 STK17B LY96 PLK3 CHI3L1 MYL12A YWHAH CMTM3 CYTH3 DNTTIP2 TMBIM6 PURA ABRACL TRIM27 TOPORS QSER1 DNAJB6 CCPG1 CCDC88A SLC33A1 IREB2 TNFAIP3 RPL10A CKB SLAMF7 MAML3 C3AR1 SERTAD3 NKTR GAPDH KLHL5 NCF4 NRP1 ELK3 ELOB UQCRB DST MORC3 OTULINL SAMSN1 NPM1 KRTCAP2 MARCKS SINHCAF NUCLEOLIN UBL5 BIN2 PRP4K TGFBR1 KLHDC8B KDM6B CEBPD FCGRT RILPL2 DRAM1 MLKL SNX5 GUK1 CYBA MAD2L2 RBM39 NSD1 EGR2 HSPA5 TMT1A SSB GNAI2 BCL7C FAM107B GIMAP1 FAM89A PIP5K1A ALDH2 JAG1 BTG3 SEL1L ABR LCP2 APC DDIT3 CD151 RACK1 CDS2 ZNF503 FIS1 BAZ1A CHD9 PDIA6 WAS ATP5MC2 CLN8 BATF NDUFB10 ATP6V0D1 LTA4H EPB41L3 DHX36 LTBR CFD RPN1 EMID1 LGMN RAB3IL1 PCED1B SEC11C XIAP ARHGAP26 PSME2 MT-ATP6 APOL2 PELI1 RPS21 KLF3 GPCPD1 NIBAN1 CCS ZNF217 COPS6 CD302 TRIM5 TNFAIP8 ZFP36L2 IER2 KDM7A YTHDF2 ZNF689 SNX2 IFITM3 SLC16A10 TOR3A ID2 SNX13 SRSF2 HIVEP3 DDX5 LGALS1 BANF1 AKR7A2 HP1BP3 CD84 CD69 MYL6 RPL35A TET2 PUM1 PLA2G15 UBE2A TNFRSF1B PBRM1 CHST11 DDX18 SPEN ARL6IP1 GPR155 ATP6V0E1 ATP6V1B2 AFF3 RNASET2 GGA1 DDT LAMTOR2 N4BP2L2 BIN1 MACF1 SELENOH RPL12 SLC9A9 ADAM9 IFNGR1 DAD1 CCL8 IWS1 MYDGF EMB TCEA1 TMSB10 EIF1 MYCBP2 C12orf57 C1GALT1 GPX1 LAPTM4A MITF ADPGK SYT6 NPC2 GABARAPL1 RBM23 HLA-DPA1 TGIF1 HSD17B14 ATG12 PSMC4 PIH1D1 LRRC4 RPS5 PRDM1 TPI1 TBC1D5 FABP5 ORMDL1 MTDH EBI3 PEPD TMEM106A CEP350 CXCL11 MKNK1 SMYD3 GALE RPL24 ARPC5 NFIC LILRB5 GCNT2 CEMIP2 PLSCR1 CCR1 HSD17B11 LYSMD2 ARID3A COPE BMP2K MBP CEP170 AFF4 GLMP KLHL9 YTHDC2 PMEPA1 GADD45B TLE4 AP1S2 PLAT SAMD8 PITPNB FNDC3B LPAR6 FILIP1L NDUFS6 SSR3 NICOL1 SURF4 MAP3K2 SCARB2 LNPEP WDR11 UFC1 RHEB UNC93B1 NME3 CXCL16 SLC29A3 RPS7 IFIH1 IL17RA LAGE3 P2RY6 TPM3 FCGBP MPDZ TNFRSF25 C19orf53 DDX3X HNRNPDL ARHGEF6 CDKN1A AP2S1 FRMD4A COMT PSMA4 RBMS1 HS3ST1 PSMA3 C3 NFKBIE IFITM2 CCNT2 SLFN5 TRIM56 TM9SF2 DMXL2 DYNLT1 GK ACAA2 IFNAR1 AGO3 ARPC2 PPA1 SCPEP1 ATP6AP1 ARHGAP31 MOB1B PTPRG HAVCR2 S100A8 RHOB DOCK4 SNRNP70 PHF3 MESD HSPA9 LRRFIP1 HLA-DMB RNF13 ZEB2 MGAT4A KATNBL1 MTSS1 NF1 BEX4 AZI2 SPECC1 PCSK7 SRSF10 IRAG2 ATP5IF1 ASCC3 SELL PTCH2 TIAM1 HLA-DMA PAG1 RAN LAPTM5 AIG1 TAOK3 PRDX2 SLC8A1 DPYSL2 EHD1 PPP1R15B IGSF10 SMC5 ZNF652 JUN IL6ST NABP1 TRAM1 CYSTM1 CD99 KIAA0232 TMEM9B SYK ITSN2 LIPA CDK12 TRIR NDUFA11 YPEL3 RBM6 SIRAL2 KCNJ5 COXFA4 ARPC1B EIF3H FAM20C PAQR8 BLTP1 GGA2 GPBAR1 SLF2 TCF7L2 TRIM73 DDX39B SNRPG OAS3 ZNF791 APOE RNASE6 CACNB4 MAF TCF4 CEBPZ MYO1F SFXN3 RCBTB2 DUT RBM25 CD37 RAB10 TRAF3 RPL17 RWDD1 SKAP2 FUCA2 NDUFA1 ANKRD11 VSIR CAST ZMAT1 DNAJB1 SELENOP PPT1 RBM47 C2 RPLP2 GATAD1 MCF2L NDUFS8 LARP4 ATRX TGFBR2 NEMF HNRNPC CD59 TNFSF13B ROCK1 DNAJA1 NOP53 LUC7L NCOA7 TBC1D9 ACSL4 IDS MIDN ARRB2 NUAK1 ATP6V1D CD63 ARHGAP24 U2AF1 GTPBP4 UBE2N TYROBP SEC62 ADAR SMARCA2 ACER3 LAIR1 YTHDC1 SLIRP RBM41 MXD4 VAMP8 FCHSD2 CDC73 GP9 RERE BRD10 RPS8 ERP29 BLVRB SCAMP2 P2RX4 KYNU RUBCNL LCOR ELOC ATM RBPJ GNB4 TMEM154 IL1RN NOP58 IL18 PYCARD MAP3K5 CSTB REEP3 CYSLTR1 ATF4 NOL8 PLCB2 LYPLA1 CYTH4 NDUFV2 DDX60L NR3C1 ENTPD1 SELENBP1 MEPCE ZNF91 SRRM1 ITPR2 FXYD5 TTC3 GNAS RPL23A TMEM80 LILRA4 DNAJB9 MT-CO3 MAT2A SPNS2 TNFRSF1A SQSTM1 AP2M1 CFL1 CYCS ACTG1 ANKRD12 TMEM123 BIRC3 ZBTB10 PARK7 CAPG GTF2I RBM19 COMMD6 TUG1 RIGI GRINA PLAUR PHF14 IFI30 RNASEK ZNF638 HSPA1A XRN1 GAPT B2M MTMR4 RPL28 NMI COQ7 TSC22D3 MT-ND3 SPRED1 MIS18BP1 SMS MFSD12 SHFL ALKBH7 BLOC1S1 NUDT3 CREBZF CLTC NAGK BRI3BP MAML1 NFKB2 P3H2 APOL6 ATP1A1 PDPN TRAF3IP3 CELF2 WARS1 C9orf72 SSR1 CUTA RPL7 RBMX S100B TMEM243 FNBP1L COPRS ENG AKIRIN2 INPP5D BBLN RGCC HLA-DRA CCT6A RPL21 EEF1A1 FABP3 IDI1 HSP90B1 SYNGR1 BPTF S100A1 MDM4 TMED5 METTL9 CMIP EPSTI1 RNMT PDE3B FBXO6 RGS10 RGS18 PRR14L TOR1AIP2 SELPLG TRIM69 GCC2 OSM GM2A GPR183 EVI2A RAPGEF2 CD53 ABI1 TSPAN7 TCF25 CALR CGAS USP34 CAPZA1 CDC50A TMEM230 SLC43A2 IL7R RPL36A AMDHD2 IFI6 ACTB TMEM119 ZNF326 H3-3A CTSL GPNMB ADRB2 NIPBL PTMS BRD3 NBN AHR PRDX1 RASSF4 SLC1A3 EIF4B FAM50A SRGAP2 TENT2 SPINT2 CXCL10 MT-ND4 SNX10 MAP2K2 MS4A7 CXCR4 PAXBP1 VASH1 EPC1 KCTD12 TRIP11 ZNHIT1 SELENOS MRPL51 SLCO2B1 PDCD6IP LARP7 SRSF5 LY6E OGA RICTOR NENF RBM33 IFI44 AKAP9 FCGR2A DNAJC10 MYD88 ETNK1 GYPC CHD7 CMYA5 F2R MYO9B CD2AP PFDN5 SH3GLB1 ZBTB38 GPSM3 RPS27L LTC4S PHACTR1 TP53INP1 NME1 RPS27 MTHFD2 APBB1IP MBNL1 ZC3H13 MSI2 ARSG SPCS1 GLRX TASL LUC7L3 RPL30 SEMA4D ATXN2 UBXN4 ALDOA UFL1 GNG7 TMEM107 RPL9 GPR84 IER3 IFI35 SLC31A2 CX3CR1 TNFRSF13C SLC25A6 ATRAID SLC11A1 OAS1 UBA52 LYST EVL CCT5 LAMP1 SF1 VAT1 TMEM59 SLC40A1 HSPA8 APMAP STX4 CSNK1A1 CTSS OFD1 PKM RANBP1 GAK YWHAZ SF3B1 CALM3 FUBP1 MT-CO1 SAMD9L COX6C RNF213 CORO1B ACTR3 GSDMD JUNB RBCK1 ITGAX IRF8 NUCKS1 HLA-DRB5 TMF1 MAML2 ZYX CLTA PLCG2 UBE2D3 U2SURP TLR7 PNN VKORC1 APRT FARP1 CCL4L1 LPP SPRY2 ZFHX3 CHMP4B IDH2 PPP1R15A MGST3 COPS9 PLA2G7 TBL1XR1 PARP10 XAF1 HSPB1 SKP1 HDGF TMIGD2 RPL3 COX5A DOCK2 FAU SKIL MZT2A BST2 KPNB1 PCF11 ELF2 EFHD2 BTBD7 TRMT112 COPB1 ZDHHC14 TSPO TRA2A ATP5MC3 UGCG RPS15 ATF6B GAS7 TECR TLR3 PPDPF RTN3 GSTO1 EIF2A MMRN1 MRPL52 ATP5F1D TMSB4X SOAT1 GSN EPHB2 CPEB4 LYL1 PLD4 NUCB2 MPHOSPH8 MARCO RBM5 EP300 FERMT3 B4GALT1 PDLIM2 HLA-F SLTM RNF149 OAS2 MMP2 CFLAR ST3GAL5 RPS19 KIF20B HMGN3 PPP1R10 KCNE3 SLC12A5 LILRB4 NPW SPIRE1 DDX60 SEC61G CCL3L3 RPS9 SUSD3 HYOU1 FKBP2 IRF7 ZC3H15 AKAP13 ZNF800 SHTN1 SOCS3 DNAJC2 MAFG ZCCHC2 ATP6AP2 USF2 EIF3K NPL NRIP1 TTC14 NDUFC1 RYR1 DAAM1 CNPY3 PNRC1 TRIM25 NBEAL1 SIGLEC10 SFPQ TLR4 EGR1 NXT1 FIRRM RAB42 DHRS9 DNASE2 TNFSF12 SFMBT2 VPS35 CYFIP1 HELZ NLRP3 CIRBP UPF2 PTPRE TUBA1A HES1 AZIN1 OAZ1 SOCS6 SF3B6 ZFAND3 CYP20A1 ADA2 NRDC CYTL1 ANXA2 MYC DOCK8 HAMP SMPDL3A SAT2 STK4 UBE2Z IFI44L GMFG NISCH MTUS1 TLR2 HPSE COX7B RPS13 INKA1 NDUFB2 NINJ1 SERINC3 DSE ZNF37A EGR3 HRH1 RAB39A CPM NEU1 OGFR LMO2 DELE1 LYRM4 CTNND1 IKBIP JAK3 SLC2A6 OPRM1 STAT3 ETV6 CARD16 GIMAP5 GPRIN3 BTF3 ZNF302 ATP13A3 SNX24 EIF3F CNOT4 CD47 STMN1 ADISSP OS9 PDCD5 PSAP ANOS1 PRDX6 SPPL2A KCNJ2 CORO1A CDV3 PPP1R18 COX6A1 EEF1B2 KMT2E RBX1 PRRC2B BCL3 APPL1 UBL3 HRH2 IL6R HACD3 CHMP5 TMEM50A CCNL1 GCH1 MEF2A CLIC1 ABI2 CREB3 RELB SLC7A5 DAPP1 DTX3L GPR137B SUCNR1 NAMPT SF3B5 PCM1 SRSF11 UBAC1 REL MNDA TUT4 GRN RHOC UCP2 EPM2AIP1 ZNF106 SIGLEC8 SPTLC2 C1QC RDH11 TMEM14B ANKRD17 EML4 LAMTOR4 PIP4P1 EIF3A JDP2 PDGFA CALM1 GOLGA4 NDUFA3 PLXDC1 PTMA PRKDC MDH1 TLR10 ZNF644 USP18 RPL10 MRC2 TLR6 C1orf54 NFATC2IP ATP5PF ATP2A2 HERPUD1 ANKRD10 RRAGD SAMD9 RPN2 RPS4X HPGDS FKBP1A CD48 DDX6 TXNDC17 TYMP IFRD1 PTP4A2 M6PR TGFBI PLEKHO1 ARID1A TFRC MICOS13 CNTNAP2 PTPN14 RBM43 NR4A2 EIF5A NOP16 UBXN1 DNPH1 ANKRD13D PADI2 ALG2 SOD2 IQGAP2 SOD1 CD46 TLR5 THOC2 RAPH1 PCBP1 CBL KDELR1 MPZL1 TNFAIP2 SEC31A SRM NHLRC3 PNO1 PI4K2A AGR2 LGALS3BP ATOX1 ABHD17A TMED4 LRRC39 SLC3A2 KLF2 PHB2 NME4 OLR1 MT-ND4L ATP2C1 AP3B1 SPP1 CYBC1 RIF1 KDM2A GIMAP6 TSPAN14 SERPINB9 SLC43A3 TOR1B EIF2S2 MED12L JUND ST6GAL1 UQCR11 SQLE ARID4B ARL5A CD36 HLA-DQB1 RPS25 KCNQ3 CNPY2 CPED1 LPL ZNF280D MILR1 STAB1 MGST2 FRMD4B TFEC TNFAIP6 PPARG HSBP1 NUFIP2 PLPP1 RPL36AL TXNL4A C5AR1 ATP6V0B DDX21 SASH1 CSGALNACT1

Column: 41593_2024_1600_MOESM3_ESM.xlsx-HM-gene
Genes (1120): HLA-DMA ACTR2 CCL4L1 HLA-DPA1 RPS4X HAMP JUNB CLIC1 SOCS6 ABHD3 HLA-DQA1 NIPBL GUK1 CD83 PSMB9 PLA2G7 SYK CHD1 RPL24 TPM1 TMED4 PPP1R15A XAF1 ARHGEF40 VMP1 MS4A7 ST8SIA4 RPS3A RWDD1 NPC1 ADGRG1 B3GNT5 ATP8B4 ANKRD12 H3-3B ALOX5AP HSP90AB1 TMEM123 HLA-DQB1 IFI27 RPS10 CEBPB EPM2AIP1 ZNF280D PNISR DDX6 BRD10 SIGLEC10 MAML1 GAPDH NSD3 NAGK RNASET2 NSD1 KLF2 DIP2A CECR2 GIMAP7 PAK2 OST4 SRGAP2 RRBP1 DYNLL1 RPL28 HMOX1 SEC61G MPP1 COX8A BLNK RHEB MS4A6A ZNRF2 PSME2 KANSL1 SPCS3 S100A4 ZFC3H1 P2RY13 COX7C TBC1D9 GNPTAB WASF2 LIMK2 POGLUT3 RGS18 TMIGD2 UBA52 PSAP PFDN5 PCDH12 P2RY12 SLC11A1 MCL1 PTP4A1 EBI3 LIPA DYNLT1 EIF3L PDPN VEGFB TIFA FGD2 TAP1 UXT RNPC3 PMAIP1 C1QB RASSF4 PLAT COX4I1 NPM1 FYB1 PDIA6 CCL4 ARGLU1 HSPA1A ZNF652 PNN FNBP4 MAML2 RPL7A TBC1D22A SDCCAG8 BCLAF1 DOCK4 TMEM50A RPL36AL CPVL TCF12 CYBA COX7A2L MDM4 C3 TLR4 SRRM1 PTPRC ITGB1 EIF3E FOSB FUS TM9SF2 FCHSD2 RPL17 COMMD6 DNAJA1 BCL2A1 PDCD6IP ASH1L TLR2 ALKBH7 RPS2 IGSF21 RPL29 HLA-DRB5 ZNF141 MTMR4 PIM3 COX6C OSBPL11 CTNND1 IFT74 ATP5MC2 PHIP XRCC5 UCP2 PPP1R10 ZFP36 CLIC4 EEF1A1 TLR6 MAP4K4 S100A11 ZNF292 EEF2 SF3B1 ROCK1 HNRNPA1 PSMB8 BIN2 FNBP1L ANKRD44 TP53INP1 SLAMF7 GIMAP8 ZKSCAN1 ARLN MEF2A RASGEF1B CYSLTR1 RHOB PRDX4 SEC62 CANX OAS3 RBM19 CREBZF SRSF5 TLN2 RPL4 UBL3 RPL13A PPP6R2 TMEM59 IL1RN JAG1 MTUS1 FXYD5 MATR3 TMBIM6 ARID5B SERINC1 S100A13 CPED1 MYO1F ZFP36L2 CHD9 TBC1D5 ATP5MK LYST TNFRSF1A NAV3 SMS TLR1 LPCAT2 GPSM3 SLC40A1 MAF CD37 KCTD12 LIMD2 KANK2 GTF2I SERINC3 OTULINL RPL26 CXCR4 HSP90AA1 DGKZ NASP RBM25 LPAR6 GATAD1 TNFAIP2 NOP53 ID2 CREB3L2 DNAJC3 CEP170 RPS12 LST1 HLA-DMB RPS19 LDLRAD4 PLXDC2 MPZL1 HLA-DRB1 RAN TIAM1 LBR BROX IGSF6 FLI1 SMC1A TSPO NAIP NR4A1 WASHC4 NAP1L1 PLSCR1 GLDN CNPY3 PPP1R14B WSB1 ZMYND11 POGZ AFF3 IL6R PSME1 HLA-A FCGRT PMP22 RPL10 ADAP2 A2M EGR1 SLF2 TSPAN3 JUND TMX1 STAB1 CCDC50 LMAN1 EIF5A BRI3 RIN2 RPL30 RPL34 CD46 GIMAP1 TMEM273 CKB SPEN BCAP31 CD9 NME3 ACTG1 SSBP2 RPL8 SUCNR1 GPX4 RGS2 STX4 SSR1 PRMT1 DDIT4 FMNL3 ELMO1 DNAJB1 EIF3G FRMD4B RSAD2 OAS2 IRF1 IRAG2 RPN2 CD58 DAPP1 ZNF302 ALCAM ACIN1 KCTD7 SUSD3 SNX13 RPS5 SPP1 PCM1 CCL4L2 FGL2 ATP2C1 BDP1 SOD2 IKBKB CD36 VIM USP33 SFMBT2 SH3BGRL RGS16 RPL22L1 PTTG1IP MESD TFRC NHLRC3 REEP5 APLP2 SLC1A3 P3H2 SEC11C CCL2 TNFAIP3 HSPA1B TNIP3 ATP5MG CD163 MZT2B ABI2 SLC2A6 EMB TLE4 RPL18 SLC15A2 CTTNBP2 C1orf56 GATM ADRB2 ATF7IP C12orf57 GLIPR1 ATF6 NCKAP1L KCNQ3 GAL3ST4 RB1 SNRPG CCNL1 GRAMD1A MPEG1 RPL13 CACNB4 DAAM1 ZFHX3 TMSB4X HINT1 APPL1 AGR2 CXCL8 INPP5D CTSD PDIA3 GADD45B RPL32 GCC2 LY6E RPL35A MNDA MLEC NFKB1 SRRM2 RPS27A ENTPD1 C1QC SCIN RPL7 CD48 TNRC6B LGALS1 YTHDC1 EIF3H PRKCA AFF1 HLA-DRA ROMO1 TNFSF10 PFN1 RPS26 PRELID1 RPLP1 NDUFB2 PTGER4 TPR NFKBIA RPL37 TNFAIP6 ACER3 PDGFA SNRPD1 VASH1 EIF4A1 RPS18 SRI TRIM38 TRAF3IP3 COXFA4L3 RPS25 HNRNPA2B1 DIPK2A CREG1 ARHGAP35 CD300A MILR1 NUDT3 RPL35 CBL MCF2L SNX18 CD14 ZNF655 CD74 DUSP2 RPL22 BST2 JKAMP COX7B TNFSF13B OLR1 ELOC HSPE1 CYBB MYO1E GPNMB PRPF38B ATM MED13L TGFB1 CCPG1 EGR2 APOC2 LDHB CD4 PABPN1 PHKB RPS15 JMJD1C LGMN TTC14 SRM MMRN1 UQCRB LY86 LAP3 GAB3 NKTR IL1A RPL9 ANKRD11 HERC5 HPSE TMEM176B CLEC7A LMO2 SLC7A8 FTL CCNI SMYD3 CIMAP1B ADCY7 CCL3 MBD4 SPINT2 CCDC88A SESN3 LPAR5 FTH1 GPR183 COPS9 DEPTOR RPS6 RBM39 SRSF7 MAFB UBL5 PHF14 TIMP1 FAU ARL6IP5 PTPN14 CELF2 IFITM2 MPHOSPH8 RPL39 DIAPH2 IL3RA DDOST APOC1 CD81 RPL10A PRP4K DENND11 C3AR1 APBB1IP ZNF207 FCGR3A SAMSN1 FOLR2 MIF HERPUD1 TLN1 CD84 RPL36A PLK3 RPL3 CSNK1A1 ISG15 SRSF1 PSIP1 APPL2 STX7 ZNF721 SP100 MRC1 IFIH1 PPIB DDX21 EIF3K HLA-C FPR1 DBI ACSL1 WDR74 PALD1 RYR1 CHCHD10 FILIP1L BAZ2B ELK3 CCL3L1 MACF1 ZDHHC14 SLC25A6 MGST2 SMDT1 ATP5ME MKNK1 PKN2 IFRD1 NFKBID TNFRSF13C RGS1 IFI30 PSTPIP2 LGALS3 SPCS2 SQSTM1 S100A8 MAP3K5 DDIT3 ATP6V1F MYCBP2 UQCRH RAMP1 SRGN NAMPT DPP7 SSR4 CSF1R MRC2 STAG2 FFAR2 BTG1 S100Z HSD17B12 ATP2B1 POU2F2 FOS SETX IER2 DELE1 S100A9 RPL6 OFD1 IL13RA1 EGR3 TET2 HPS3 SPRED1 TUG1 CHI3L1 SERP1 TGFBR2 ITGAM RNF13 EEF1B2 RNASE6 SLC25A5 MYL6 TLR10 MED12L PPP3CA FAM107B COX6A1 ITPR2 IGSF10 SLCO2B1 PTPRE RPS7 GOLGB1 RACK1 NAGA CFD TMT1A RPL37A MOB1B CD2AP GSTO1 GIMAP4 IFI16 ERP29 TUT4 TNFSF15 ITSN2 PLAAT3 UBE2L6 HLA-B IRF7 PAQR8 RPS23 CHI3L2 RPL12 BAZ1A DOCK2 TRIR SERPINF1 EIF3F ZFP36L1 GSTM2 EIF2AK2 SENP6 TM9SF3 NDFIP1 HSP90B1 BBLN EIF1 CITED4 KIF20B PMEPA1 SLC31A2 UBE2J1 BPTF RPLP2 ZNF106 PCED1B PPIA CLSTN1 HP1BP3 POLR2L RUBCNL CHD7 RPL23 RPS27 BAZ1B MCF2L2 SIGLEC8 UBC CH25H CD302 MTDH NRDC CSGALNACT1 LRRC4 SNRPF IER5L CTSH CENPC CDK12 SH3BGRL3 LAPTM4A RSRP1 RPL41 ACY3 TACC1 ARHGAP21 GPX1 ZNF708 CD69 GABARAPL1 LEPROT DDX46 KLHL9 NR4A2 HES1 YIPF4 TMEM119 PLXDC1 ATF6B CD33 PDCD5 FSCN1 COPS6 RPL15 C6orf89 GPR34 MCTP1 DIP2B KDM7A NSA2 IFNGR1 FIRRM HSD17B14 SCAMP2 CCL8 HACD3 CALM1 LDHA PAXBP1 TNFRSF21 PRMT2 NIBAN1 ITM2B OSM GNG5 C19orf53 KMT2E PRRC2B ICAM1 IFIT2 PPT1 CD44 HNRNPA3 CMTR2 EDN1 GOLGA4 PTPN2 CSF3R IFI44 ARHGAP12 KDELR2 HMGB1 CDKN1A PNRC1 AKAP13 RNASE1 CAP1 RPS3 CNPY2 VSIG4 MRPL14 ABCC4 MIA3 ACTB BCL6 RNF149 PADI2 AHCYL1 EVL FRMD4A ITGAX ARHGEF6 OGA COX5A DUSP1 DDX17 LRRC8C KTN1 EID1 FEZ2 RCBTB2 NDRG2 DOCK8 PTAFR GSTM3 RAC1 GTF3A CXCL10 AAK1 TMA7 G0S2 EPB41L2 FABP5 PABPC1 RPS21 NDUFA1 FGL1 PJA2 ZNF148 CALR RBX1 RPL31 SETD2 SIPA1L2 FOXN3 CD40 PPA1 SAMHD1 SLC4A7 TBCA SMCO4 MAML3 SARAF MERTK PRR14L RBM6 EGFL7 RPS20 TAX1BP1 ANKRD22 SLC9A9 LAPTM5 ZNF91 RPS9 HTRA1 VPS35 OS9 KLF6 STING1 RPL5 RPLP0 CEP350 RPL19 LITAF OTUD1 RPS16 TXN SDCBP CYCS NFKB2 SEL1L PRDX1 PARP1 MT2A TBXAS1 ZNF644 MBNL1 MX2 TNFRSF1B NDUFB1 ZNF638 IFIT3 MT-ND3 SGK1 PRKDC COX6B1 KCNJ2 MTHFD2 YBX3 CPM CSF2RA RPS28 RPS11 VPS13C CCR1 AKAP9 C1QA RPL14 CYFIP1 DNAJB14 DOCK10 MX1 ZSWIM6 ENG BTF3 TECR HIGD2A ELF2 RGCC DNAJC10 CD164 SORL1 FZD2 PHPT1 SRGAP1 RPS13 IGF1 BTAF1 IER5 SRSF11 MIS18BP1 RPS24 EEF1D CCND1 CCDC47 CD86 SYT6 COX7A2 YWHAH SEMA4D USP53 SCAF11 RAB13 YBX1 NDUFS5 IRF2BP2 ORMDL1 IVD RERE COX17 RPL23A GAK KMT2A FAM133B UBXN4 SAMD9L ATP13A3 PTMS RTTN NOP10 RPL11 ABCG2 WLS ST6GAL1 CFL1 LPIN2 RPL27 NME1 TYMP CYTH4 BMP2K SPECC1 TAL1 SLC2A3 IKZF1 BTG2 CTSL RPL21 BOD1L1 LHFPL2 TRIM44 TGOLN2 JUN RPS29 AOAH ITM2C PHACTR1 RESF1 LPL VSIR ATP6V0B ADA2 IFI44L CAPG SLC43A2 UFL1 TM6SF1 QKI AIG1 CLTC USP15 JAK1 TSC22D3 HLA-F U2SURP TAF10 CSTB RPS4Y1 XBP1 PLAUR NFKBIZ EZR CHIT1 PHF3 CST3 ROCK2 CDC50A RBMX TPT1 SELPLG KDELR1 RND3 TRIM73 ATRX ZRANB2 ASAH1 RPS8 HSPB1 QSER1 NCKAP5 PLD4 SFPQ NRIP1 RBM41 SNRPD2 SON CAPZB ITPRIPL2 GPR84 TPI1 LYVE1 AP1B1 NCF1 ATP5F1E OCIAD1 MARCKS TRAM1 IFITM3 RPL36 TRIP11 ALAS1 ARSG CCL3L3 EMP3 ATF5 TMSB10 STAT1 KMT2C ADAM28 LUZP1 SCPEP1 SHTN1 RPSA BID ZFYVE16 CX3CR1 EPSTI1 PICALM RELB PIK3R1 ATOX1 IER3 ZMAT1 UNC50 IL6ST HNRNPH1 N4BP2L2 IFIT1 RNF144B ME2 TOMM7 ZEB2 HPGDS RPL38 LGALS9 RPS14 RPS15A USP34 TNF DHRS7 ADAM10 IFI6 TMPO RCSD1 PLD3 SERPINB6 DAB2 B2M SMC5 SMAP2 NRP1 EIF4G3 NACA PLEK OLFML3 PLIN2 RTN3 IL4I1 GYPC SLC8A1 SLC39A10 SP110 HIF1A IL1B CEBPD HLA-DPB1 RPL27A ATRAID LONP2 SQOR SERF2 ACAP2 SALL1 GOLGA8A MEF2C PPM1G LUC7L3 M6PR LTC4S YTHDC2 GCH1 PREX1 RPL18A SHPRH CD99

Column: 41593_2024_1600_MOESM3_ESM.xlsx-tCRM-gene
Genes (492): TAL1 RPL27 TGFBR1 COX4I1 HSPA8 FCGR1A EEF1A1 MT-CO3 RPS4X PTPRC RPL18A KCNJ2 HMOX1 RND3 IER3 HSPA1A ARHGAP25 TLR4 DDIT3 RGS19 ARRDC3 COX7C EIF4A2 STK17A BIN1 SSBP2 HSPH1 MXD4 JDP2 GPNMB IFI27 ARL4A RGS1 TNFAIP3 ATP6V1F TSC22D3 GAPDH ACY3 RPL23 FOS YME1L1 LY6E IL4I1 ITM2C GPR84 RPL22L1 DNAJB4 AFF4 UBC RPS6 RPS15A CCND1 APOC1 RAB3IL1 COX6C RPS24 LCP1 GABARAPL1 RPLP1 IDS BLNK PMEPA1 SRGAP2 GPX1 ZNF503 SDCBP RPL13A CCL2 RPL15 SUCNR1 RPL39 RPL3 VSIR HHEX PPP1R15A RPS4Y1 ARHGAP22 NLRP3 LAPTM5 PDK4 ZFAND5 NAP1L1 PLD3 RPS14 RGS2 EGR1 CSTB RASGEF1C POU2F2 PRPF38B IFITM2 IFIT3 FAM53C IPCEF1 RPS18 RPL34 VAMP2 SRSF3 SRP14 RPS19 OST4 TBXAS1 ALAS1 RHOB H1-0 CD300A PRELID1 CD63 MT-ATP6 SPIDR EGR2 RPL37A PTGS1 H4C5 MT-ND4L PSME2 DBI ATP5F1E TAGAP NUCLEOLIN ITGB1 HTRA1 IL3RA CCL4L1 GNG5 NR4A2 GATM CD44 IFITM3 RPS16 RPL23A PPA1 HES1 GPX4 HAVCR2 XAF1 BCL2A1 RPN2 RGCC RPS27 OPRM1 ASAH1 RPL36 SAT1 OLR1 SLC29A3 EEF1D SRI RPLP2 RPS23 HERPUD1 DDX5 CCNH OLFML3 ISG15 PPM1G SPNS2 CYFIP1 FTL SUSD3 CCNL1 IFI30 CTSS PMAIP1 GNA15 SRSF7 GTF2B SF1 PFDN5 HNRNPA2B1 KTN1 NFIC SERF2 C5AR1 SAT2 RPL14 EGR3 ACSL1 CHI3L2 HLA-DRB5 TSPAN14 STK4 HSPE1 HLA-DPB1 TRA2A B2M SLC16A3 S100A13 S100A8 GYPC RPL10 CD69 HSP90B1 RPS8 STAT1 NIBAN1 VASH1 JUN MS4A7 NINJ1 BTG2 RPS12 LMO4 MT-ND3 TASL CD36 KLF2 RPS27A SNX18 CHMP1B RPS25 PLEKHO1 LAT2 CORO1A RPS2 RSAD2 ADORA3 CH25H UBL5 ARRB2 CYBB BTG1 IFI6 MX1 LIPA OSM CEBPD FABP5 INKA1 ZFP36L2 PPIG CCL3L3 EPC1 SLCO2B1 RPS13 PLK3 H2BC21 IGF1 GSTM3 EBI3 PLD4 YWHAH H1-10 SPP1 NPM1 OTULINL FCER1G RPS15 RPL31 PRDX1 CSF1R CTSB EIF5 PIP4P1 SGK1 RPS9 DNAJB6 MX2 REEP4 RPL30 RPL5 FAU RPL8 TSC22D2 PTAFR RPL6 IFI44L PRDM1 PLSCR1 S100A9 RNASE6 TXNIP ATF4 PSME1 IL16 AOAH YPEL2 RPL27A HLA-DMA CEBPB RPL19 CSRNP1 RAC1 HNRNPA0 GATAD1 SLC1A3 SLC38A2 FOSB RPS5 IL10RA PPP1R18 HLA-DQA1 SOCS6 NFKBID GADD45B MIDN RPS29 MCL1 H3-3B CCL3L1 NACA CIRBP MORF4L2 HLA-DPA1 GIMAP1 CCL3 HLA-DRB1 COXFA4 NABP1 SLC2A3 RSRC2 EEF1B2 TRA2B HSPA1B CCL4 CD74 RPL26 CSF3R RPS21 ZFP36L1 RPL21 IL1RN NMRK1 ARID5A ID2 DUSP1 RPS20 UQCRB UBA52 FRMD4A RIN2 EPSTI1 TM6SF1 ARF4 TNFRSF1A CLEC7A SCIN GLUL FAM133B RPL41 FTH1 SIPA1 ADAP2 RNF166 H4C3 SPRY2 JOSD1 RASAL3 HINT1 DDX3X DAZAP2 PTP4A1 STAT3 TMSB4X RPL37 CCL8 PDPN ABCG2 SERPINB9 BIN2 TUBA1A XBP1 GPR183 MT-ND1 LGALS1 TMEM107 RPLP0 APLP2 TLE4 TLN1 PTCH2 RPL7 INTS6 IL1B MT-CO2 GLIPR1 LAP3 SPRY1 RPL18 MKNK1 PARP14 RPL22 GAL3ST4 NR4A1 CANX NPC2 KLF6 HSPB1 ATOX1 RPL28 NDE1 RPL12 CXCL8 RPL38 SOD2 CDKN1A PEBP1 ATF7IP2 IER2 DDX21 HSPA6 SKIL CCL4L2 ELOB RPL32 RPL35 RACK1 CD9 DNAJB1 RPL29 RPL10A COQ7 TYMP CNPY3 LYL1 B3GNT5 C6orf62 PLA2G7 BRD2 S100A11 IFRD1 TIMP1 CKB RPL13 TFRC CD48 TNFAIP2 CLK1 C12orf57 TLR2 ANXA5 MEPCE P2RY13 SCAMP4 MSN CD163 H2AC18 ZFP36 SERTAD3 RPS3A CHCHD10 HLA-C CREM TPT1 RPL35A RPS11 SELPLG SH3BGRL3 HLA-DRA RPS7 UBAC2 YBX1 TOMM7 C1QB HSP90AA1 JUND ABI3 PCBP1 TMEM119 RGL2 SH3BGRL PPP1R10 CSF2RA CXCL10 CITED2 PNRC1 CYTH4 MT-ND2 CD58 FSCN1 NDUFB2 RPSA TMIGD2 SLC31A2 STING1 OTUD1 LPAR5 FGF20 RAMP1 RPL7A RPL24 RPS3 JUNB LGALS3 LPAR6 GCH1 PHACTR1 RPL11 RPS28 IFIT1 RPL9 SAMD9L

Column: 41593_2024_1600_MOESM3_ESM.xlsx-CRM-1-gene
Genes (279): TGIF1 ARHGAP25 HMGB1 SQSTM1 OLR1 SLC16A3 FPR1 OSM SSR4 TMEM107 HSPB1 TLR10 MAP4K4 SCAMP4 ITM2B SPECC1 JAG1 MARCKS NSD1 TM9SF3 SAT2 MRC1 CXCL8 C1QC RPL22L1 ASAH1 NR4A2 H3-3B TLN1 MAFB SETX NR4A1 ENTPD1 SLC40A1 GLIPR1 CD37 SCPEP1 CITED4 SLCO2B1 CTSD SIGLEC10 CANX IFI30 CTSB RTTN CD69 CH25H RGS19 KLF2 SLC7A8 IGSF6 SON FGL2 SLC38A2 TTC14 FRMD4B PLK3 HMOX1 ABCC4 IFRD1 CCL4 PRP4K C12orf57 CCL4L2 RHOB CST3 IER2 LILRB4 OPRM1 GLRX TAGAP JUNB RSAD2 CPVL CLEC7A CCNL1 VMP1 IL3RA CYBA HLA-DPA1 EGR3 BCL2A1 JUN CCL3 NFKBIA BTG2 GLUL SSBP2 PPP1R15A CEBPD PCBP1 CPED1 MIDN CCDC88A BIN1 IFNGR2 EIF4A2 IGF1 MEF2A SGK1 QKI RB1 MERTK FCGR1A SAT1 RGS2 LPAR6 CSGALNACT1 CD83 JUND GADD45B AOAH COQ7 IER5L C3 KLF6 LYVE1 CITED2 SLC8A1 DOCK4 DNAJC10 HOMER3 LUC7L3 DHRS9 P2RY13 AFF3 ARGLU1 IFIT3 LST1 GABARAPL1 NAGK MAF PDPN MS4A7 BASP1 TREM2 TSC22D3 MPEG1 SLC1A3 SETD2 IPCEF1 FCGRT STK17A EDN1 OTUD1 CHMP1B GYPC CEBPB FOS HES1 DDIT4 PKN2 PTCH2 CXCR4 PPP1R10 ARF4 GPX1 CIRBP GPN3 DDX5 SCIN HLA-B TMEM156 HAVCR2 HSPA1A RGS1 MCL1 FOSB FGD2 CYBB LTC4S SLC11A1 C5AR1 PNRC1 ZFYVE16 N4BP2L2 IDS HSP90AA1 PMAIP1 UBAC2 CEBPA IFIT2 DDIT3 ATF4 SPP1 PDK4 ARL4A EIF4A1 ZFP36L1 EGR2 LMO2 MEPCE P2RY12 MGAT1 LIMD2 DHRS7 NKTR YME1L1 PTGER4 TNF SLC2A3 JOSD1 TM9SF2 APLP2 RSRP1 DNAJB1 TRA2B POU2F2 NCK2 LAT2 CSF1R IER3 C1QB SLC4A7 DUSP1 RPL13A UBC AKIRIN2 STAT3 ARID5A CLK1 CDKN1A RNF213 NMRK1 TMEM52B PSAP HSPE1 NFKBID CCL3L3 HSPA1B IL1B SOCS6 CCL4L1 ITPR2 ADORA3 SLC31A2 GGA1 C1QA TYMP HHEX C3AR1 PTP4A1 CTSZ ABCG2 TMBIM6 HPSE CCL3L1 BTG1 HNRNPA0 CCNH A2M KTN1 ID2 MANF UBE2J1 AGR2 ALOX5AP SPRY1 EIF1 HSPA5 APOE GPR183 HERPUD1 RPL27A RGS16 IRF8 TUBA1A AIF1 ITGAX PHACTR1 HLA-DRA CD14 CX3CR1 ZFP36 IL6ST SPRY2 EGR1 H2AC18 FAM53C
